Paper: PMC10350587
Gene lists read by software from the paper's tables and supplementary files (Rummagene). Names were converted to human gene symbols, whatever the organism studied; row order is not kept.

Column: 10.1177_15353702231181343.pdf-0-Gene
Genes (9): ACE2, FURIN, IFITM3, IFNL3, IFNL4, IL10, IL6, MX1, TMPRSS2
